Paper: PMC8348813
Gene lists read by software from the paper's tables and supplementary files (Rummagene). Names were converted to human gene symbols, whatever the organism studied; row order is not kept.

Column: 13046_2021_2049_MOESM1_ESM.docx-3-4-Fold_up-regulated_genes_in_resistant_cell_lines
Caption: 26 different lung cancer cell lines (Additional file **1**)  Additional file 1
Genes (28): PLPP3, SATB1, AK4, TMCC3, FOS, PPARGC1A, NLRC5, ST3GAL6, GRAMD2B, TNFRSF21, NMNAT2, TAPBPL, TLE2, TMTC1, PRSS21, HLA-DMA, ACKR3, NDRG1, DNAJA4, CARD16, NDNF, ARMCX1, TNFSF10, UST, MCOLN3, HLA-F, LNX1, CPE

Column: 13046_2021_2049_MOESM1_ESM.docx-4-4-Fold_down-regulated_genes_in_resistant_cell_lines
Caption: 26 different lung cancer cell lines (Additional file **1**)  Additional file 1
Genes (24): SH3KBP1, MTAP, TGFB2, GLB1L2, VIM, GSAP, FOXF2, LDOC1, SMKR1, CEP112, H1-3, NRXN3, EEF1A2, RFLNB, FAM133A, SLC6A8, CDH11, ECHDC3, SLFN11, COL5A2, GJA1, HHEX, P2RX5, SEMA3A

Column: 13046_2021_2049_MOESM1_ESM.docx-5-Positively_correlated_genes_with_IC50_values_r_0_5
Caption: 26 different lung cancer cell lines (Additional file **1**)  Additional file 1
Genes (255): HCFC1R1, LY96, YJU2B, MXD4, TLE2, AKAP14, TLR3, BEND5, RNF180, OR8B8, MYBPH, PTN, VEGFB, AP5S1, RNASE11, RIMS1, PLSCR4, MCOLN3, MROH8, TRPC3, CCRL2, HM13, SLC25A4, MAB21L2, CHRNB2, BCAR3, ORMDL3, CCDC93, PSMB9, SH3RF3, RTL3, C1QTNF2, FKBP2, SLC5A12, BTN3A3, HLA-DRB1, ZNF48, MED16, IL12RB1, COL6A3, CCDC159, ZNF704, ZCCHC18, NTNG2, TMEM184C, RRAGB, ZFP91, SYNC, BIN1, B2M, TBXAS1, LOXL4, ZNF75A, MYL5, LOXL1, SLC25A53, CUEDC1, SPTLC3, TMUB2, LPAR4, BEX5, SNX25, CAGE1, WDFY3, CEBPE, NINJ2, MARCO, PRKAG3, LRRC66, SURF1, ZNF311, HLA-C, BHLHE23, MXD3, CLMP, STOML1, TMEM229B, CXCL10, TRIM55, CYCS, HLA-F, MAPK8IP3, CASP1, NEBL, MAP3K7CL, ACSL5, KDM4B, NMNAT2, BTN3A2, CFAP184, PPP1R36, GAS1, ACY3, PLA2G1B, MAGEB6, MEGF8, EVC, GMPR, PARP3, MTTP, MS4A14, CTSO, ADAM21, TLE5, PLPP3, PSMB8, IGFBP5, OAS2, NPY1R, SSPN, WIPI1, PLCL1, BDH2, KDM2A, MOCS1, ATP2B2, LGALS3BP, GAS6, EDNRB, ADAMTSL1, TAPBPL, FRS2, CD74, CDK15, ANXA5, MMAA, CNOT6L, FLT3LG, IFITM10, RCAN1, MYL2, RALGAPB, ETV2, COL1A1, BTN3A1, DIRAS2, ATP8A2, BTD, H2AZ2, NLRC5, STBD1, NDST3, CYP8B1, KCNN2, IFT46, CHMP4B, CTSD, GABRG2, NAV1, SERPINA2, SIX2, FAM43A, MEIS3, ARMH4, SLC49A3, BCAR1, SLC39A13, GRM8, DAO, MAP4K4, NUDT9, HERPUD1, GPR108, CBLN3, CHST2, TMEM74B, MOK, HELQ, SCARB2, CASP3, SLC2A2, CYTH2, SNTB1, ACVR2A, LPXN, CXCL11, TCN2, UBOX5, ARL9, NOBOX, GFI1, CCN4, BTBD3, CRADD, SAMD9L, MAP3K11, ATP10D, ADAMTS15, TGM2, JAM2, IRF1, RGS4, CWC25, CSF1R, TEF, EMSY, RABAC1, GNA11, NKX6-1, KLF12, TG, BCL2L1, PRR32, COL6A1, CD1D, RUNDC3B, ABCA5, SHISAL1, DCTD, GRN, DNAJB14, MME, ZBTB47, STX5, WNT5B, KAT5, CDH26, SLC15A3, SLC36A4, BMP2K, C10orf71, CFB, PLXNC1, FIBP, ARHGEF6, CR1L, OLFML2B, ZNF629, NDN, WSB1, LRRC56, SHISA3, GUCY1A2, CAMK4, PEX39, DPYSL2, CAPN6, NCALD, GBP4, SP6, PAX5, IZUMO4, GPR68, HLA-DPB1, PRDM5, PIH1D1, ZNF215, ITGA10, TPP1, HLA-E, PTX3, STEAP3, MSX1, HLA-B, CFAP52

Column: 13046_2021_2049_MOESM1_ESM.docx-6-Negatively_correlated_genes_with_IC50_values_r_-0_5
Caption: 26 different lung cancer cell lines (Additional file **1**)  Additional file 1
Genes (81): SIGMAR1, EIF3A, RIT2, RRP12, GBF1, ARMC10, NUP88, ZCCHC9, SHH, ARID1A, NUP93, PPA1, TFB1M, PES1, RXFP1, NOLC1, INPP5A, CD163, PDC, BTNL2, ADPGK, ACP1, RHBDF2, DIMT1, POLR2A, SLC25A13, MRPL43, DHODH, NME1, PGAM5, TNFRSF4, IARS1, COG5, PAPOLB, ANKLE1, CTU2, P2RX5, USP54, RPL38, ZDHHC16, BUD23, HPS6, ABITRAM, DDX51, EIF1AX, HSD17B3, SLC15A4, C1QBP, SLC6A8, NEUROG3, SMYD5, ODF1, HAND1, FN3K, BLOC1S2, POLA1, LDLRAP1, BCCIP, NKD1, PDCD11, HTR1A, LYNX1, SMC1A, ALDH18A1, PUDP, DUSP22, OGFOD1, MRM1, DUS4L, GLRX3, IQCK, NOC4L, RRP9, RPL13, ANKS6, EXOSC1, ELP1, TCOF1, CHRNA1, CPLANE2, EIF2S3

Column: 13046_2021_2049_MOESM1_ESM.docx-7-Top_20_genes_in_CRISPR_Cas9_screening
Caption: 26 different lung cancer cell lines (Additional file **1**)  Additional file 1
Genes (12): TMC8, PDE2A, CTAGE1, MARK4, SLC25A52, LIPG, COX5B, ACSL5, CBR1, CCDC106, TATDN3, STK39
